Gene lists read by software from the paper's tables and supplementary files (Rummagene). Names were converted to human gene symbols, whatever the organism studied; row order is not kept.

Genes (1530): A1BG, AAK1, AARS1, ABCC1, ABCE1, ABCF1, ABHD10, ABI3, ABRACL, ACAA2, ACADM, ACADVL, ACAT1, ACAT2, ACBD3, ACIN1, ACLY, ACOT7, ACOT9, ACP1, ACTG1, ACTN4, ACTR1A, ACTR2, ADA, ADAR, ADGRL4, ADH5, ADISSP, ADK, ADRM1, ADSL, ADSS2, AFM, AGFG1, AHCY, AHNAK, AHNAK2, AHSA1, AIFM1, AIMP1, AIMP2, AIP, AK1, AK2, AK3, AKAP12, AKAP8, AKR1A1, ALB, ALCAM, ALDH18A1, ALDH1A1, ALDH9A1, ALYREF, ANP32B, ANP32E, ANPEP, ANXA1, ANXA11, ANXA3, ANXA4, ANXA5, ANXA6, ANXA7, AP1B1, AP1G1, AP2A1, AP2A2, AP2B1, AP2M1, APEH, APEX1, API5, APMAP, APOA1, APOE, APOH, APOL2, APP, APRT, ARCN1, ARF1, ARF4, ARHGAP1, ARHGAP17, ARHGAP18, ARHGDIA, ARHGDIB, ARHGEF1, ARHGEF7, ARL2BP, ARL3, ARL6IP5, ARPC1A, ARPC1B, ARPC2, ARPC3, ARPC4, ARPC5, ARPC5L, ARPP19, ASMTL, ASPH, ATIC, ATL3, ATOX1, ATP1B3, ATP5F1A, ATP5F1B, ATP5F1C, ATP5F1D, ATP5ME, ATP5MF, ATP5MG, ATP5PB, ATP5PD, ATP5PF, ATP6V1A, ATP6V1C1, ATP6V1F, ATXN10, ATXN2, ATXN2L, B2M, BAG3, BAG6, BANF1, BASP1, BAX, BCAP31, BCAR1, BCAS2, BCAT1, BCAT2, BCCIP, BCL10, BCLAF1, BDH2, BID, BIN1, BKGD, BLMH, BLOC1S2, BLVRA, BLVRB, BOLA2B, BSG, BTF3, BTF3L4, BUB3, BUD31, BZW1, BZW2, C12orf57, C1QBP, CACYBP, CAD, CALD1, CALR, CALU, CANX, CAP1, CAPG, CAPN1, CAPN2, CAPRIN1, CAPZA1, CAPZA2, CAPZB, CARHSP1, CARM1, CARS1, CASP3, CAST, CAT, CAVIN1, CAVIN2, CAVIN3, CBR1, CBX1, CBX3, CBX5, CCAR2, CCDC12, CCDC124, CCDC25, CCDC47, CCDC50, CCDC6, CCT2, CCT3, CCT4, CCT5, CCT6A, CCT7, CCT8, CD109, CD276, CD2AP, CD44, CD59, CD9, CD99, CDC37, CDC42BPB, CDC5L, CDH5, CDV3, CELF1, CFB, CFI, CFL1, CFL2, CHCHD3, CHLSN, CHMP4B, CHORDC1, CIAPIN1, CIRBP, CKAP4, CLEC14A, CLEC3B, CLIC1, CLINT1, CLIP1, CLNS1A, CLTA, CLTB, CLTC, CMPK1, CNBP, CNDP2, CNN2, CNN3, CNOT12, CNPY2, CNPY4, COL11A1, COL18A1, COL1A1, COL1A2, COL3A1, COLGALT1, COMMD1, COMMD9, COMP, COMT, COPA, COPB1, COPB2, COPE, COPG1, COPS2, COPS3, COPS4, COPS5, COPS6, COPS7B, COPS8, COPZ1, CORO1B, CORO1C, COTL1, COX17, COX4I1, COX5A, COX5B, COX6B1, COX6C, COX7A2, CP, CPNE1, CPPED1, CPSF6, CPSF7, CPT1A, CRIP2, CRK, CRKL, CRTAP, CRYZ, CS, CSDE1, CSE1L, CSNK2A2, CSNK2B, CSRP1, CSTB, CSTF1, CSTF2, CSTF3, CTBP1, CTNNB1, CTNND1, CTSA, CTSB, CTSC, CTSD, CTSL, CTSZ, CTTN, CTTNBP2NL, CUL2, CUL4B, CUTA, CWC15, CYB5B, CYB5R3, CYC1, CYCS, CYFIP1, CZIB, DAB2, DAD1, DARS1, DAZAP1, DBI, DBN1, DBNL, DCPS, DCTN2, DCTPP1, DCUN1D1, DDAH1, DDAH2, DDB1, DDOST, DDX1, DDX17, DDX23, DDX39A, DDX39B, DDX46, DDX5, DDX6, DECR1, DENR, DFFA, DHX15, DHX9, DIABLO, DIAPH1, DIS3, DKC1, DLAT, DLD, DLST, DNAJA1, DNAJA2, DNAJA3, DNAJB1, DNAJB4, DNAJC10, DNAJC3, DNAJC7, DNAJC8, DNAJC9, DNM1L, DNMT1, DNPEP, DPM1, DPP3, DPY30, DPYSL2, DR1, DRG1, DSTN, DTYMK, DUSP3, DUT, DYNC1H1, DYNC1LI1, DYNC1LI2, DYNLL1, DYNLT1, ECE1, ECH1, ECHS1, ECSCR, EDF1, EEA1, EEF1A2, EEF1B2, EEF1D, EEF1E1, EEF1G, EEF2, EFEMP1, EFTUD2, EHD1, EHD2, EHD4, EIF1, EIF2A, EIF2B2, EIF2S1, EIF2S2, EIF3A, EIF3B, EIF3D, EIF3E, EIF3F, EIF3G, EIF3H, EIF3I, EIF3J, EIF3K, EIF3L, EIF3M, EIF4A1, EIF4A2, EIF4A3, EIF4B, EIF4G1, EIF4G2, EIF4G3, EIF4H, EIF5, EIF5B, ELOB, ELOC, EMC1, EMD, ENG, ENO1, ENOPH1, EOGT, EPB41L3, EPRS1, EPS15L1, ERAP1, ERG, ERH, ERLIN1, ERLIN2, ERO1A, ERP29, ERP44, ESAM, ESD, ESYT1, ETF1, ETFA, ETFB, EWSR1, EZR, F2, FAHD1, FAM107B, FAM114A1, FAM162A, FAM241A, FARSA, FARSB, FASN, FBL, FBLIM1, FBLN1, FDPS, FEN1, FERMT3, FH, FHL1, FHL2, FHL3, FHOD1, FIP1L1, FIS1, FKBP10, FKBP14, FKBP15, FKBP2, FKBP3, FKBP4, FKBP7, FLII, FLNA, FLNB, FLNC, FLOT1, FLOT2, FN1, FNBP1L, FNTA, FSCN1, FSTL1, FTH1, FTO, FUBP1, FUBP3, FUS, FXR1, G3BP1, G3BP2, G6PD, GALE, GALK1, GANAB, GAR1, GART, GBE1, GBF1, GC, GCLM, GCN1, GCSH, GDI1, GDI2, GET3, GFPT1, GGCT, GGH, GID8, GIGYF2, GIMAP4, GIPC1, GLB1, GLG1, GLO1, GLOD4, GLRX3, GLRX5, GM2A, GMFB, GMPS, GNAI3, GNAS, GNB1, GNB2, GNG12, GNPDA1, GNPNAT1, GNS, GOLGA3, GORASP2, GOT1, GOT2, GPD2, GPS1, GPX1, GRB2, GRHPR, GRN, GRPEL1, GRSF1, GRWD1, GSN, GSPT1, GSR, GSS, GSTM3, GSTO1, GSTP1, GTF2F2, H1-5, H3C13, H4C16, HADHA, HADHB, HAGH, HARS1, HAT1, HCLS1, HDAC2, HDGF, HDGFL2, HDLBP, HEBP2, HEXB, HGS, HHIP, HINT1, HIP1R, HLA-A, HM13, HMBS, HMGA1, HMGA2, HMGB2, HMGB3, HMOX1, HMOX2, HNRNPA0, HNRNPA2B1, HNRNPA3, HNRNPAB, HNRNPD, HNRNPDL, HNRNPF, HNRNPH1, HNRNPH2, HNRNPH3, HNRNPK, HNRNPL, HNRNPM, HNRNPR, HNRNPU, HNRNPUL1, HNRNPUL2, HOMER3, HOOK3, HP1BP3, HPRT1, HSBP1, HSD17B10, HSD17B12, HSD17B4, HSPA4, HSPA5, HSPA8, HSPA9, HSPB1, HSPD1, HSPE1, HSPG2, HSPH1, HUWE1, IARS1, ICAM2, IDE, IDH1, IDH2, IGF2BP1, IGF2BP2, IGF2BP3, IGF2R, IGFBP2, IGFBP4, IGFBP7, IK, IKBIP, ILF2, ILF3, ILK, IMMT, IMPA1, IMPDH2, INF2, IPO4, IPO7, IPO9, IQGAP1, IST1, ISY1, ISYNA1, ITGA2, ITGA5, ITGAV, ITGB1, ITIH1, ITIH2, ITIH3, JAK1, JPT1, JPT2, JUP, KARS1, KHDRBS1, KHSRP, KLC1, KPNA1, KPNA2, KPNA3, KPNA4, KPNA6, KPNB1, KRAS, KRT1, KRT18, KRT19, KRT2, KRT9, KTN1, LAMA4, LAMB1, LAMP1, LAMP2, LAMTOR2, LAMTOR5, LANCL1, LAP3, LARP1, LARP4, LARS1, LASP1, LBR, LETM1, LGALS1, LGMN, LIMA1, LMAN1, LMAN2, LMNA, LMNB1, LMNB2, LONP1, LOXL2, LPP, LRPAP1, LRPPRC, LRRC47, LRRC59, LRRFIP1, LRRFIP2, LSG1, LSM14A, LSM2, LSM6, LSM8, LTA4H, LUC7L, LUC7L2, LUC7L3, LUM, LUZP1, LYAR, LYPLA1, LZIC, MACF1, MAGOHB, MANF, MAP1B, MAP1S, MAP2K1, MAP4, MAPK1, MAPK14, MAPRE1, MAPRE2, MARCKS, MARCKSL1, MAT2B, MATR3, MBOAT7, MCAM, MCFD2, MCM2, MCM3, MCM4, MCM5, MCM6, MCM7, MDH1, MDH2, ME2, MEMO1, MESD, METAP1, METAP2, MGST3, MIF, MINPP1, MIX23, MLEC, MLLT11, MMP1, MMP14, MMRN1, MMRN2, MMS19, MOGS, MPRIP, MRPL12, MRPL14, MRPL23, MRPL40, MRPL41, MRPL49, MRPS18A, MRPS23, MSN, MT-CO2, MTAP, MTHFD1, MTHFD2, MTPN, MTX2, MVP, MYBBP1A, MYDGF, MYG1, MYH10, MYH9, MYL12B, MYL6, MYO1C, MYO6, MYOF, NAA50, NACA, NAE1, NAGA, NAGK, NAMPT, NANS, NAP1L1, NAP1L4, NAPG, NARS1, NASP, NAXE, NCBP1, NCBP2, NCEH1, NCKAP1, NCSTN, NDRG1, NDUFA12, NDUFA13, NDUFA5, NDUFA6, NDUFA8, NDUFAB1, NDUFS3, NDUFS6, NDUFV2, NEDD8, NES, NFU1, NHP2, NIBAN2, NLN, NME1, NMT1, NNMT, NONO, NOP56, NOP58, NOSIP, NPC2, NPEPPS, NPLOC4, NPM1, NPM3, NQO1, NRCAM, NRP1, NRP2, NSF, NSFL1C, NSUN2, NT5E, NUCB1, NUCB2, NUCLEOLIN, NUDC, NUDCD1, NUDT21, NUDT5, NUFIP2, NUMA1, NUMB, NUP153, NUP155, NUP214, NUP50, NUP54, NUP58, NUP62, NUP93, NUP98, NUTF2, OAT, OCIAD1, OLA1, OPTN, ORM1, OSTF1, OTUB1, OTUD6B, OXA1L, OXCT1, OXSR1, P3H1, P3H3, P4HA1, P4HB, PACSIN2, PAFAH1B1, PAFAH1B2, PAFAH1B3, PAICS, PAIP1, PALM2AKAP2, PALMD, PAPSS1, PAPSS2, PARK7, PARP1, PARVA, PAWR, PBDC1, PBK, PCBP1, PCMT1, PCNA, PCNP, PDAP1, PDCD10, PDCD5, PDCD6, PDCD6IP, PDCL3, PDHB, PDIA3, PDIA4, PDIA5, PDIA6, PDLIM1, PDLIM4, PDLIM5, PDLIM7, PDXK, PEA15, PEBP1, PECAM1, PEF1, PEPD, PEX19, PFAS, PFDN1, PFDN2, PFDN5, PFDN6, PFKL, PFKM, PFKP, PFN1, PFN2, PGD, PGM2, PGM3, PGP, PGRMC1, PHAX, PHB1, PHB2, PHF5A, PHPT1, PIN1, PIN4, PIR, PITPNA, PITPNB, PITRM1, PLAA, PLBD2, PLD3, PLEC, PLG, PLIN3, PLOD1, PLOD2, PLOD3, PLRG1, PLXND1, PML, PMM2, PNP, PNPT1, PODXL, POFUT1, POLDIP3, POLR1C, POLR1D, POLR2C, POLR2E, POLR2H, POLR2I, PON2, PPA1, PPFIBP1, PPIB, PPID, PPIH, PPIL1, PPM1F, PPM1G, PPP1CA, PPP1CB, PPP1CC, PPP1R12A, PPP1R14B, PPP1R18, PPP1R7, PPP1R8, PPP2CA, PPP2R1A, PPP4C, PPP4R2, PPP5C, PPP6C, PPT1, PRCP, PRDX1, PRDX2, PRDX3, PRDX4, PRDX5, PRDX6, PREP, PRKAR2A, PRKCSH, PRKDC, PRMT5, PROCR, PRPF19, PRPF8, PRPSAP1, PRPSAP2, PRRC1, PRRC2C, PRXL2A, PSAP, PSAT1, PSIP1, PSMA1, PSMA2, PSMA3, PSMA4, PSMA5, PSMA6, PSMB1, PSMB2, PSMB3, PSMB4, PSMB5, PSMB6, PSMB7, PSMC1, PSMC2, PSMC3, PSMC4, PSMC5, PSMC6, PSMD1, PSMD10, PSMD11, PSMD12, PSMD13, PSMD14, PSMD2, PSMD3, PSMD5, PSMD6, PSMD7, PSMD8, PSMD9, PSME1, PSME2, PSME3, PSPC1, PTBP1, PTGES3, PTGR1, PTPA, PTPN11, PTRH2, PUF60, PWP1, PXDN, PXN, PYCR1, PYGB, PYM1, QDPR, QKI, RAB10, RAB11B, RAB14, RAB18, RAB21, RAB5C, RAB7A, RAB8A, RAC2, RACK1, RAD23B, RAI14, RALA, RALY, RAN, RANBP3, RANGAP1, RAP1GDS1, RARS1, RASIP1, RBBP4, RBBP7, RBM10, RBM12, RBM14, RBM22, RBM25, RBM3, RBM39, RBM8A, RBMS2, RBP4, RBX1, RCC1, RCC2, RCN2, RCN3, RDX, RECQL, REEP5, RELA, REXO2, RHOA, RHOG, RNH1, RNPEP, RO60, ROCK2, RPA1, RPA3, RPL10A, RPL11, RPL12, RPL13, RPL14, RPL15, RPL17, RPL18, RPL18A, RPL19, RPL21, RPL22, RPL23, RPL23A, RPL24, RPL26, RPL27, RPL27A, RPL29, RPL3, RPL30, RPL31, RPL32, RPL35, RPL36, RPL38, RPL4, RPL5, RPL6, RPL7, RPL7A, RPL8, RPLP1, RPLP2, RPN1, RPN2, RPRD1B, RPS11, RPS12, RPS13, RPS14, RPS15, RPS15A, RPS16, RPS17, RPS18, RPS19, RPS2, RPS20, RPS21, RPS23, RPS24, RPS25, RPS27L, RPS28, RPS29, RPS3, RPS3A, RPS4X, RPS5, RPS6, RPS7, RPS8, RPS9, RPSA, RRBP1, RRM1, RRP9, RSL1D1, RSU1, RTCA, RTCB, RTN4, RTRAF, RUVBL1, RUVBL2, RWDD1, S100A10, S100A11, S100A13, S100A16, S100A6, SAE1, SAFB, SAFB2, SAMM50, SAR1A, SAR1B, SART1, SBDS, SCAMP3, SCARB2, SCFD1, SCP2, SDCBP, SDF4, SDHA, SDHB, SEC13, SEC22B, SEC23A, SEC23IP, SEC24C, SEC24D, SEC31A, SEC61G, SEPHS1, SEPTIN10, SEPTIN11, SEPTIN2, SEPTIN8, SEPTIN9, SERBP1, SERPINA10, SERPINA7, SERPINB6, SERPINB9, SERPIND1, SERPINE1, SERPINF1, SERPINF2, SERPING1, SERPINH1, SET, SETD3, SF1, SF3A1, SF3A2, SF3A3, SF3B1, SF3B2, SF3B3, SF3B4, SF3B5, SF3B6, SFPQ, SFXN1, SFXN3, SGTA, SH3BGRL, SH3BGRL3, SH3GLB1, SKIC8, SKP1, SLC16A1, SLC16A3, SLC1A5, SLC25A3, SLC25A5, SLC3A2, SLIRP, SLK, SLTM, SMARCC1, SMARCE1, SMC1A, SMC3, SMS, SMU1, SNAP23, SNAP29, SND1, SNRNP200, SNRNP40, SNRNP70, SNRPA, SNRPA1, SNRPC, SNRPD1, SNRPD2, SNRPD3, SNRPE, SNRPF, SNU13, SNW1, SNX12, SNX2, SNX27, SNX3, SNX6, SOD1, SOD2, SON, SORD, SPAG9, SPARC, SPART, SPATS2, SPCS2, SPTAN1, SQSTM1, SRI, SRM, SRP14, SRP54, SRP68, SRP72, SRP9, SRPRB, SRRM2, SRRT, SRSF1, SRSF10, SRSF3, SRSF6, SRSF7, SRSF9, SSB, SSBP1, SSR1, SSR4, SSRP1, STAM, STAT3, STAU1, STIP1, STMN1, STOM, STOML2, STRAP, STT3A, STX12, STX7, SUB1, SUCLG1, SUCLG2, SUGT1, SUMF2, SUPT16H, SURF4, SVIL, SWAP70, SYNCRIP, SYNPO, TAF15, TALDO1, TARDBP, TAX1BP3, TBCA, TBCB, TCERG1, TCP1, TECR, TF, TFG, TFRC, TGM2, THOP1, THRAP3, THYN1, TIA1, TIAL1, TIGAR, TIMM13, TIMM44, TIMM50, TIMM8A, TIMM8B, TIMM9, TJP1, TJP2, TKT, TM9SF2, TM9SF3, TMED10, TMED2, TMED7, TMED9, TMEM109, TMEM33, TMPO, TMX1, TNPO3, TOLLIP, TOMM22, TOMM34, TOMM70, TOR1AIP1, TP53BP1, TP53I3, TPD52, TPD52L2, TPI1, TPM1, TPM2, TPM3, TPM4, TPP1, TPR, TRA2A, TRA2B, TRAP1, TRIM25, TRIM28, TRIOBP, TRIP6, TRMT10C, TRMT112, TSLIG3A, TSLIG3B, TSN, TSPO, TTC1, TTLL12, TTR, TTYH3, TUBA1A, TUBA1C, TUBA4A, TUBB, TUBB2A, TUBB3, TUBB4B, TUBB6, TUFM, TWF1, TXLNA, TXN, TXN2, TXNDC12, TXNDC17, TXNDC5, TXNDC9, TXNL1, TXNRD1, U2AF2, UAP1, UBA1, UBA2, UBA3, UBA5, UBA6, UBAP2, UBAP2L, UBE2I, UBE2K, UBE2M, UBE2V1, UBLCP1, UBQLN1, UBQLN2, UBXN1, UCHL1, UCHL3, UFD1, UFM1, UGDH, UGP2, UPF1, UQCRB, UQCRC1, UQCRC2, UQCRH, UROD, USO1, USP14, USP39, USP7, UTRN, VAMP8, VAPA, VARS1, VASP, VAT1, VBP1, VCL, VCP, VDAC1, VDAC2, VDAC3, VNN1, VPS26A, VPS29, VPS35, VTA1, VWF, WARS1, WASF2, WASHC4, WBP11, WDFY1, WDR1, WDR12, WDR77, XPO1, XRCC5, XRCC6, XRN2, YARS1, YARS2, YBX3, YKT6, YLPM1, YTHDF2, YTHDF3, YWHAB, YWHAE, YWHAG, YWHAH, YWHAQ, YWHAZ, ZC3H14, ZC3H15, ZC3HAV1, ZFR, ZMPSTE24, ZNF185, ZNF207, ZNF326, ZNRD2, ZPR1, ZYX
Column: 41467_2022_33803_MOESM4_ESM.xlsx-Data1-Unnamed_11; 41467_2022_33803_MOESM4_ESM.xlsx-Data2-Unnamed_11
Caption: after non-supervised hierarchical clustering. The list of proteins can be found in Supplementary Data **3**  Supplementary Data1–4

Genes (924): A1BG, AAK1, AARS1, ABCE1, ABCF1, ABHD10, ABI3, ACAA2, ACADM, ACADVL, ACAT1, ACBD3, ACIN1, ACLY, ACOT7, ACP1, ADAR, ADGRL4, ADH5, ADK, ADRM1, ADSL, ADSS2, AFM, AGFG1, AHNAK2, AHSA1, AIFM1, AIMP1, AK1, AK2, AK3, AKAP8, AKR1A1, ALB, ALCAM, ALDH18A1, ALYREF, ANP32B, ANP32E, ANXA11, ANXA3, ANXA4, AP1B1, AP2A1, AP2B1, APEH, APMAP, APOA1, APOH, APOL2, APRT, ARCN1, ARHGAP1, ARHGDIB, ARHGEF1, ARHGEF7, ARL2BP, ARL3, ARL6IP5, ARPC1A, ARPC1B, ARPC5, ARPC5L, ARPP19, ATIC, ATL3, ATOX1, ATP5ME, ATP5MG, ATP5PD, ATP5PF, ATP6V1A, ATP6V1F, ATXN2L, B2M, BAG3, BANF1, BCAR1, BCAS2, BCAT1, BCAT2, BCCIP, BCLAF1, BID, BIN1, BLMH, BLVRB, BOLA2B, BSG, BTF3, BTF3L4, BUB3, BZW1, BZW2, C1QBP, CACYBP, CAD, CALU, CAPN1, CAPN2, CAPRIN1, CAPZA2, CAPZB, CARHSP1, CARM1, CASP3, CAST, CAVIN2, CAVIN3, CBR1, CBX3, CCAR2, CCDC12, CCDC124, CCDC50, CCDC6, CD109, CD276, CD2AP, CD44, CDC5L, CDH5, CDV3, CFB, CFI, CFL2, CHCHD3, CHMP4B, CHORDC1, CIAPIN1, CIRBP, CLEC3B, CLINT1, CLIP1, CLNS1A, CMPK1, CNDP2, CNN2, CNN3, CNOT12, CNPY2, COL11A1, COL18A1, COL1A1, COL1A2, COL3A1, COLGALT1, COMMD9, COMP, COPA, COPB1, COPG1, COPS2, COPS3, COPS5, COPS6, COPS8, CORO1B, COTL1, COX5A, COX6B1, COX6C, CP, CPNE1, CPPED1, CPSF6, CRK, CRKL, CRTAP, CRYZ, CSDE1, CSE1L, CSRP1, CSTB, CSTF1, CSTF2, CTBP1, CTNNB1, CTNND1, CTSA, CTSC, CTSL, CTSZ, CTTN, CUL4B, CUTA, CWC15, CYB5B, CYB5R3, CYCS, CYFIP1, CZIB, DAB2, DAD1, DARS1, DAZAP1, DBI, DBNL, DCTN2, DCUN1D1, DDAH1, DDAH2, DDB1, DDX1, DDX6, DECR1, DENR, DFFA, DIABLO, DLAT, DLD, DLST, DNAJA1, DNAJA2, DNAJB4, DNAJC3, DNAJC8, DNAJC9, DNM1L, DNPEP, DPM1, DPYSL2, DR1, DRG1, DSTN, DTYMK, DUSP3, DYNC1H1, DYNC1LI1, DYNC1LI2, ECE1, ECHS1, EDF1, EEA1, EEF1A2, EEF1B2, EEF1E1, EFEMP1, EFTUD2, EHD1, EHD2, EHD4, EIF1, EIF2A, EIF2S2, EIF3A, EIF3B, EIF3D, EIF3E, EIF3F, EIF3G, EIF3I, EIF3J, EIF3K, EIF3L, EIF4A3, EIF4B, EIF4G2, EIF4G3, EIF5, EIF5B, ELOB, ELOC, ENOPH1, EOGT, EPB41L3, EPRS1, EPS15L1, ERG, ERLIN2, ERO1A, ERP44, ESD, ESYT1, ETF1, ETFB, EWSR1, EZR, F2, FAHD1, FAM107B, FAM114A1, FAM241A, FARSA, FARSB, FASN, FBL, FBLIM1, FBLN1, FEN1, FERMT3, FHL1, FHL2, FIP1L1, FIS1, FKBP14, FKBP2, FKBP3, FKBP4, FLII, FLOT1, FLOT2, FNTA, FTH1, FUBP3, FUS, FXR1, G3BP2, GART, GBE1, GC, GCLM, GCN1, GDI1, GET3, GFPT1, GGCT, GGH, GID8, GIGYF2, GIPC1, GLB1, GLG1, GLO1, GLOD4, GLRX3, GLRX5, GM2A, GMFB, GMPS, GNPDA1, GNPNAT1, GNS, GOLGA3, GORASP2, GOT1, GPS1, GPX1, GRB2, GRHPR, GRSF1, GRWD1, GSPT1, GSR, GSS, GSTO1, GTF2F2, H1-5, HADHA, HADHB, HARS1, HAT1, HCLS1, HDAC2, HDGFL2, HDLBP, HEBP2, HEXB, HGS, HHIP, HLA-A, HM13, HMGA1, HMGB3, HNRNPDL, HNRNPF, HNRNPH2, HNRNPH3, HNRNPR, HNRNPUL2, HOOK3, HPRT1, HSBP1, HSD17B10, HSD17B12, HSD17B4, HSPA4, HSPB1, HSPG2, HUWE1, IARS1, ICAM2, IDH1, IGF2BP2, IGF2BP3, IGFBP7, ILK, IMPA1, IMPDH2, IPO4, IPO7, ITGA2, ITGAV, ITIH1, ITIH2, ITIH3, JPT2, JUP, KARS1, KHDRBS1, KLC1, KPNA1, KPNA3, KPNA4, KRAS, KRT1, KRT18, KRT19, KRT2, KRT9, KTN1, LAMA4, LAMB1, LAMP1, LAMP2, LAMTOR5, LAP3, LARP1, LARS1, LASP1, LBR, LGMN, LIMA1, LMAN2, LMNB1, LMNB2, LONP1, LPP, LRPAP1, LRPPRC, LRRC47, LRRFIP1, LSG1, LSM2, LSM8, LTA4H, LUC7L2, LUC7L3, LUM, LUZP1, LYPLA1, LZIC, MACF1, MAGOHB, MAP1B, MAP1S, MAP2K1, MAPK1, MAPRE1, MAPRE2, MAT2B, MBOAT7, MCFD2, MCM3, MCM5, MCM6, MCM7, MESD, METAP1, METAP2, MIF, MIX23, MLLT11, MMRN1, MOGS, MPRIP, MRPL12, MRPL23, MRPL41, MRPL49, MRPS18A, MT-CO2, MTAP, MTHFD1, MTHFD2, MTX2, MYG1, MYH10, MYO1C, MYOF, NAA50, NAE1, NAGA, NAGK, NAP1L4, NAPG, NARS1, NASP, NAXE, NCBP2, NCEH1, NCKAP1, NCSTN, NDRG1, NDUFA5, NDUFA8, NDUFS3, NDUFS6, NDUFV2, NEDD8, NFU1, NHP2, NIBAN2, NLN, NMT1, NNMT, NOP56, NOSIP, NPC2, NPEPPS, NPLOC4, NPM3, NRCAM, NRP1, NRP2, NSF, NSFL1C, NT5E, NUCB1, NUCB2, NUCLEOLIN, NUDC, NUDCD1, NUDT5, NUMA1, NUMB, NUP153, NUP50, NUP54, NUP62, NUP93, NUP98, NUTF2, OAT, OCIAD1, OLA1, OPTN, ORM1, OSTF1, OXA1L, OXSR1, P3H1, PACSIN2, PAFAH1B1, PAIP1, PALM2AKAP2, PALMD, PAPSS2, PARK7, PARP1, PARVA, PAWR, PBDC1, PCNA, PDAP1, PDCD10, PDCD5, PDCD6, PDCD6IP, PDIA5, PDLIM1, PDLIM4, PDLIM5, PDLIM7, PDXK, PEA15, PEBP1, PEPD, PFAS, PFDN1, PFDN2, PFDN5, PFDN6, PFKM, PFN2, PGM2, PGM3, PGP, PHPT1, PIN1, PIR, PITPNA, PITPNB, PLEC, PLG, PLOD1, PLOD2, PLOD3, PLXND1, PML, PNPT1, PODXL, POFUT1, POLR1C, POLR2C, POLR2E, POLR2I, PON2, PPA1, PPID, PPIH, PPM1G, PPP1CB, PPP1CC, PPP1R12A, PPP1R14B, PPP1R18, PPP1R7, PPP2CA, PPP2R1A, PPT1, PRCP, PRDX5, PRKAR2A, PRKCSH, PRKDC, PRMT5, PROCR, PRPF19, PRPF8, PRRC1, PRRC2C, PSAT1, PSMA1, PSMA2, PSMA5, PSMB3, PSMB6, PSMB7, PSMC1, PSMC3, PSMC5, PSMC6, PSMD10, PSMD11, PSMD12, PSMD13, PSMD14, PSMD2, PSMD3, PSMD5, PSMD6, PSMD9, PSME1, PSME2, PSME3, PSPC1, PTGR1, PTPA, PUF60, PWP1, PXN, QDPR, QKI, RAB14, RAB18, RAB7A, RAC2, RACK1, RAD23B, RAI14, RALA, RANBP3, RARS1, RASIP1, RBBP4, RBBP7, RBM10, RBM12, RBM25, RBM3, RBM39, RBMS2, RCC2, RCN2, RCN3, REEP5, REXO2, RNH1, RNPEP, RO60, RPA1, RPA3, RPL13, RPL14, RPL18, RPL18A, RPL19, RPL21, RPL24, RPL27, RPL27A, RPL29, RPL3, RPL35, RPL36, RPL38, RPL4, RPL5, RPL6, RPL7, RPL7A, RPL8, RPLP2, RPN2, RPRD1B, RPS14, RPS17, RPS18, RPS19, RPS24, RPS27L, RPS29, RPS5, RPS6, RPS7, RPS8, RPS9, RRBP1, RRM1, RSL1D1, RSU1, RTCA, RTRAF, RUVBL2, S100A11, S100A13, S100A16, SAE1, SAFB, SAR1A, SART1, SBDS, SCARB2, SCFD1, SCP2, SDCBP, SDF4, SDHA, SEC13, SEC22B, SEC23A, SEC24C, SEC31A, SEC61G, SEPHS1, SEPTIN10, SEPTIN11, SEPTIN8, SEPTIN9, SERPINA10, SERPINA7, SERPIND1, SERPINE1, SERPINF1, SERPINF2, SERPING1, SET, SF1, SF3A1, SF3A2, SF3A3, SF3B1, SF3B2, SF3B3, SF3B6, SFXN1, SH3BGRL, SH3GLB1, SKIC8, SLC16A3, SLC1A5, SLC25A3, SLK, SMARCC1, SMARCE1, SMC3, SMS, SNAP29, SND1, SNRNP200, SNRNP40, SNRNP70, SNRPA1, SNRPC, SNRPD2, SNRPD3, SNRPE, SNRPF, SNW1, SNX6, SOD2, SON, SORD, SPARC, SPART, SPCS2, SPTAN1, SRI, SRM, SRP14, SRP54, SRP68, SRP72, SRP9, SRPRB, SRRM2, SRRT, SRSF1, SRSF10, SRSF3, SRSF6, SRSF7, SRSF9, SSB, SSBP1, SSR1, SSRP1, STAM, STAT3, STAU1, STOML2, STRAP, STX12, STX7, SUMF2, SURF4, SWAP70, SYNPO, TAF15, TARDBP, TBCA, TBCB, TECR, TF, THOP1, THRAP3, TIAL1, TIGAR, TIMM13, TIMM8B, TIMM9, TJP1, TJP2, TM9SF2, TMED2, TMEM33, TMPO, TMX1, TOLLIP, TOMM34, TOR1AIP1, TPD52L2, TPM2, TPM3, TPP1, TPR, TRA2A, TRA2B, TRAP1, TRIM25, TRIP6, TRMT112, TSLIG3B, TSPO, TTC1, TTLL12, TTR, TUBA1A, TUBB2A, TUBB6, TWF1, TXLNA, TXNDC12, TXNDC17, TXNDC5, TXNDC9, TXNRD1, U2AF2, UAP1, UBA2, UBA3, UBA5, UBA6, UBAP2L, UBE2I, UBLCP1, UBQLN1, UBXN1, UCHL3, UFD1, UFM1, UGDH, UGP2, UPF1, UQCRB, UQCRC1, UQCRC2, UQCRH, UROD, USO1, USP7, VARS1, VBP1, VNN1, VPS26A, VPS29, VWF, WDFY1, WDR12, XPO1, XRN2, YARS1, YARS2, YTHDF2, YTHDF3, YWHAH, ZC3H15, ZC3HAV1, ZNF185, ZNF326, ZPR1, ZYX
Column: 41467_2022_33803_MOESM4_ESM.xlsx-Data3-Unnamed_2
Caption: after non-supervised hierarchical clustering. The list of proteins can be found in Supplementary Data **3**  Supplementary Data1–4

Paper: PMC9561704
